Paper: PMC7642844
Source: Rummagene, which extracts columns of genes from supplementary tables. Genes are given as human symbols even where the study used another organism, and not in the table's order.

Column: fgene-11-565216.nxml--Subtype
Caption: two for USH3, as well as one USH modifier and one atypical USH gene (**Table 1**)  The subtypes of USH and their known associated genes and proteinsUSH1USH1BUSH1CUSH1DUSH1EUSH1FUSH1GUSH1HUSH1JUSH1KUSH2USH2BUSH2CUSH2DUSH3
Genes (10): USH1C, ADGRV1, CIB2, USH2A, WHRN, PCDH15, MYO7A, CLRN1, USH1G, CDH23
